Paper: PMC9527282
Source: Rummagene, which extracts columns of genes from supplementary tables. Genes are given as human symbols even where the study used another organism, and not in the table's order.

Column: fmolb-09-1017036.nxml--Gene_symbol
Caption: downregulated (Figure 2B). Eight overlapping DEcircRNAs were obtained from two datasets (Figures 2C,D), and **Table 3**  Basic information of the 8 DEcircRNAsHIST1H1DHIST1H1CAHCYHSPG2RAD23BTCONS_l2_00004572TCONS_l2_00004575
Genes (5): H1-3 RAD23B HSPG2 AHCY H1-2
